Paper: PMC5838408
Gene lists read by software from the paper's tables and supplementary files (Rummagene). Names were converted to human gene symbols, whatever the organism studied; row order is not kept.

Column: HUMU-39-365-s002.doc-0-Gene
Caption: Supplementary Table  Click here for additional data file
Genes (1107): AARS2, ABCA1, ABCA3, ABCA4, ABCB11, ABCB4, ABCB6, ABCC6, ABCC8, ABCD1, ABHD5, ABO, ACAD8, ACADM, ACADS, ACADVL, ACAN, ACAT1, ACP5, ACP6, ACSBG2, ACTA1, ACTA2, ACTB, ACTC1, ACTG1, ACVRL1, ACY1, ADA, ADAM10, ADAMTS13, ADSL, AFG3L2, AGA, AGPAT2, AGXT, AHNAK2, AICDA, AIRE, AK1, AKR1C3, ALAS2, ALB, ALDH3A2, ALDH5A1, ALDOB, ALG1, ALG6, ALOX12B, ALPK2, ALPL, ALX3, ALX4, AMACR, AMH, AMHR2, AMN, AMPD3, AMT, ANG, ANKDD1B, ANKH, ANKHD1, ANKRD31, ANKRD33B, ANKRD35, ANKRD36, ANKRD36B, ANKRD53, ANTXR2, AOC2, APC, APOE, APOL4, APP, APRT, APTX, AQP12B, AQP2, AR, ARL5C, ARMCX4, ARSA, ARSB, ARSL, ARX, ASAH1, ASL, ASPA, ASS1, ASXL1, ATL1, ATM, ATOH7, ATP1A2, ATP1A3, ATP2A2, ATP2C1, ATP6V1B1, ATP7A, ATP7B, ATP8B1, ATR, ATRX, AVP, AVPR1B, AVPR2, B2M, B3GALT6, BBS1, BBS10, BBS2, BBS4, BBS5, BCHE, BCS1L, BEST1, BHLHA9, BIN1, BMPR1A, BMPR2, BPNT2, BRAF, BRCA1, BRCA2, BRIP1, BSN, BSND, BST1, BTK, BTN3A2, BTNL2, BUB1B, C10orf71, C19orf12, C1orf167, C6orf15, CA2, CA6, CACNA1A, CACNA1F, CAPN3, CAPN5, CASR, CAV3, CBL, CBS, CCDC137, CCDC154, CCDC177, CCHCR1, CCN6, CCND2, CCNO, CD177, CD207, CD40LG, CD6, CDAN1, CDC42BPB, CDH1, CDH23, CDKN2A, CDKN3, CDSN, CEACAM20, CEACAM3, CEBPA, CELSR3, CENPU, CEP290, CEP295, CEP55, CFB, CFH, CFTR, CHAMP1, CHD1L, CHD7, CHEK2, CHIA, CHN1, CHRNA1, CHRNE, CHST13, CHST14, CHST3, CHST6, CITED4, CLCN1, CLCN5, CLCN7, CLCNKB, CLDN16, CLDN24, CLMP, CLN5, CLN6, CNGA3, CNGB3, CNNM4, COCH, COL10A1, COL18A1, COL1A1, COL1A2, COL2A1, COL3A1, COL4A3, COL4A5, COL7A1, COMP, COX7B, CP, CPA5, CPAP, CPOX, CPT1A, CPT2, CRB1, CRLF1, CRX, CRYGD, CSRP3, CSTB, CTC1, CTNNB1, CTNS, CTRC, CTSA, CTSC, CTSE, CTSK, CUBN, CUL3, CYB5R3, CYBA, CYBB, CYP11B2, CYP17A1, CYP1B1, CYP21A2, CYP27A1, CYP27B1, CYP2U1, CYP4F12, CYP4V2, CYP7B1, DARS1, DARS2, DCHS2, DCX, DDC, DES, DHCR24, DHCR7, DHODH, DHRS4L2, DKC1, DLD, DNAAF11, DNAH12, DNAH14, DNMT3B, DOK7, DOLK, DOP1B, DPAGT1, DPYS, DSG2, DSPP, DUSP6, DYNC1H1, DYNC2I2, EBP, EDA, EDAR, EDN1, EDNRB, EFEMP2, EFNB1, EGR2, EIF2B2, EIF2B3, EIF2B4, ELAC2, ELANE, EMD, EMG1, ENG, ENPP1, ENTREP2, EPM2A, ERCC2, ERF, ETHE1, EXT1, EYA1, EZH2, F10, F11, F12, F2, F7, F8, F9, FAH, FAM153A, FAM181B, FAM184B, FAM186A, FAM25A, FAM86B1, FANCA, FAS, FBLN5, FBN1, FBN2, FBRSL1, FECH, FGD1, FGF16, FGF23, FGF3, FGF8, FGFR1, FGFR2, FGFR3, FH, FHL1, FKBP10, FKRP, FLG, FLNA, FLNB, FLRT3, FMO2, FOXC1, FOXG1, FOXL2, FOXP3, FRAS1, FRMD7, FSHR, FSIP2, FTL, FUCA1, FUS, FXN, FZD4, G6PC1, G6PD, GAA, GALC, GALE, GALK1, GALNS, GALT, GAN, GATA1, GATA6, GATM, GBA1, GBE1, GCDH, GCH1, GCK, GCSH, GDF1, GDF2, GDF3, GDF5, GDF6, GDI1, GFAP, GGCX, GH1, GHR, GHRHR, GIPC3, GJA1, GJA3, GJA5, GJA8, GJB1, GJB2, GJB3, GJB4, GJC2, GLA, GLB1, GLDC, GLRA1, GLUD1, GNA11, GNAS, GNE, GNPTAB, GNPTG, GNRHR, GNS, GOLGA6L2, GP1BA, GP9, GPI, GPR143, GPR179, GPRIN2, GPSM1, GRIN2B, GRIN3B, GRK1, GSS, GUCA1C, GUCY2D, GUSB, H3-5, HADHB, HAMP, HAP1, HBB, HCFC1, HCN1, HCN2, HECTD4, HEPACAM, HEXA, HEXB, HFE, HGD, HGSNAT, HINT1, HJV, HLA-A, HLA-B, HLA-C, HLA-DOB, HLA-DPA1, HLA-DPB1, HLA-DQA1, HLA-DQB1, HLA-DRB1, HLA-DRB5, HLCS, HMBS, HMCN2, HMGCL, HNF1A, HNF1B, HOXD13, HPRT1, HRAS, HRNR, HSD11B2, HSD17B10, HSD17B3, HSD3B2, HSF4, HSPA1A, HSPB1, HTRA1, IBSP, IDS, IDUA, IER3IP1, IFIH1, IFNGR1, IFT172, IGFN1, IGHMBP2, IHH, IKBKG, IL2RG, INS, INSR, IQCH, IQSEC3, IRAK1, IRF6, ITGA2B, ITGB2, ITGB3, ITK, ITM2B, IVD, JAG1, JAGN1, JPH2, KANK3, KCNA1, KCNE1, KCNE2, KCNH2, KCNJ1, KCNJ10, KCNJ11, KCNJ13, KCNJ18, KCNJ2, KCNK3, KCNQ1, KCNQ2, KCTD7, KDM5C, KERA, KIAA0753, KIF11, KIF5A, KIR3DL1, KISS1R, KIT, KLF1, KLHDC7A, KLHL3, KLRC3, KMT2C, KRAS, KRT1, KRT10, KRT12, KRT14, KRT16, KRT17, KRT2, KRT40, KRT5, KRT6A, KRT9, KRTAP1-1, KRTAP10-1, KRTAP10-10, KRTAP10-5, KRTAP10-9, KRTAP12-2, KRTAP4-11, KRTAP4-4, KRTAP4-5, KRTAP4-8, KRTAP5-5, KRTAP9-6, L1CAM, L2HGDH, LAMB2, LCAT, LDLR, LEFTY1, LGI1, LHCGR, LHX3, LILRB1, LILRB3, LITAF, LMNA, LMX1B, LPAR6, LPL, LRBA, LRP1, LRP5, LRRC53, LRRK2, LTBP2, LY6G5B, LY75, LYZ, MAB21L2, MAFB, MAGEB16, MAGEC1, MAK, MALRD1, MAMDC4, MAN2B1, MAP2K1, MAPK15, MAPT, MAT1A, MATN3, MBTPS2, MC2R, MC4R, MCCC2, MCCD1, MCOLN1, MDC1, MECP2, MEFV, MEN1, MESP1, MESP2, MET, METTL27, METTL4, MFN2, MGAM, MICA, MICB, MINDY4, MKI67, MKKS, MLC1, MLH1, MLXIPL, MMAA, MMACHC, MMADHC, MMUT, MOCS2, MPI, MPLKIP, MPZ, MROH2A, MSH2, MSX1, MT-ATP6, MT-CO1, MT-CO3, MT-CYB, MT-ND1, MT-ND2, MT-ND3, MT-ND4, MT-ND5, MT-ND6, MTHFR, MTM1, MUC12, MUC16, MUC20, MUC21, MUC22, MUC4, MUC5B, MUCL3, MUTYH, MVK, MYBPC3, MYH2, MYH3, MYH7, MYH9, MYL2, MYL3, MYO7A, MYOC, NACAD, NAGLU, NAGS, NANOS1, NBPF3, NCF1, NDP, NDUFA1, NDUFS1, NEFL, NEU1, NF1, NF2, NHLRC1, NIPBL, NKX2-5, NOBOX, NOG, NOTCH1, NOTCH3, NOTCH4, NPC1, NPC2, NPHP4, NPHS1, NPR2, NR0B1, NR2E3, NR2F1, NR2F2, NR3C1, NR3C2, NRAS, NSD1, NT5C3B, NUTM2A, NUTM2F, NYX, OAT, OCA2, OCRL, OFD1, OPA1, OPN1LW, OR10C1, OR10G7, OR12D2, OR13C5, OR14A16, OR1I1, OR1L1, OR1L6, OR1N2, OR2D3, OR2L3, OR2L8, OR2T12, OR2T27, OR2T29, OR2T4, OR2T5, OR2T8, OR51A2, OR51B6, OR51F1, OR51M1, OR52L1, OR5B3, OR5H14, OR5H6, OR5K3, OR5P2, OR5W2, OR6K6, OR7A10, OR8D4, OR8H3, ORAI1, OTC, OTOG, OTX2, OVCH2, OXCT1, PAFAH1B1, PAH, PALB2, PANK2, PARK7, PARP10, PARP4, PAX3, PAX6, PAX9, PCCA, PCCB, PCDH19, PCDHA10, PCDHA13, PCDHA3, PCDHA4, PCDHA9, PCDHB3, PCDHB6, PCDHB7, PCDHB8, PCDHB9, PCYT1A, PDE4DIP, PDHA1, PDX1, PERM1, PEX10, PEX5, PEX7, PFN1, PGAM2, PGK1, PHC1, PHEX, PHF6, PHGDH, PHKA2, PHYH, PIEZO1, PIGA, PIGL, PIK3CA, PINK1, PITPNM1, PITX2, PKD1, PKD1L3, PKD2, PKHD1, PKLR, PLEC, PLG, PLIN4, PLK5, PLOD1, PLP1, PMM2, PMP22, PMS2, PNKP, PNLIPRP1, PNLIPRP3, PNP, POLG, POLH, POLR3A, POLR3B, POM121L2, POMGNT1, POMT1, POMT2, POR, PORCN, POTED, POTEI, POU1F1, POU3F4, POU5F1, POU5F1B, PPT1, PRAMEF10, PRAMEF2, PRAMEF4, PRCD, PRKAG2, PRKAR1A, PRKCG, PRKN, PRNP, PROC, PROKR2, PROP1, PROS1, PRPF3, PRPF6, PRPH2, PRPS1, PRR21, PRSS1, PRSS56, PSEN1, PSORS1C1, PTCH1, PTCHD3, PTEN, PTPN11, PTPRT, PTS, PTX4, PURA, PYCR1, PYGM, QDPR, RAB39B, RAD21, RAF1, RAG1, RAPSN, RB1, RBM8A, RBMXL3, RBP3, RBP4, RDH12, RDH5, RECQL4, REN, RET, RFPL2, RFPL3, RHO, RNASEH2A, RNASEH2B, RNF39, ROR2, RP2, RPE65, RPGR, RPL11, RPS17, RPS19, RPS6KA3, RRM2B, RS1, RTEL1, RTP4, RUNX2, RYR1, RYR2, SACS, SAR1B, SBDS, SCARF2, SCN1A, SCN4A, SCN5A, SCNN1B, SDHA, SDHAF1, SDHB, SDHD, SDR39U1, SERPINA7, SERPINB11, SERPINC1, SERPING1, SFTPC, SGCA, SGCB, SGSH, SGSM3, SH2D1A, SHANK3, SHH, SHOX, SIGLEC12, SIRPA, SIRPB1, SIX1, SIX3, SLC12A3, SLC16A2, SLC17A5, SLC19A2, SLC22A12, SLC22A31, SLC22A5, SLC25A1, SLC25A15, SLC25A20, SLC25A4, SLC26A2, SLC26A4, SLC2A1, SLC2A10, SLC30A10, SLC35A2, SLC37A4, SLC39A4, SLC3A1, SLC40A1, SLC45A2, SLC46A1, SLC4A1, SLC4A11, SLC5A5, SLC6A5, SLC6A8, SLC7A14, SLC7A7, SLC7A9, SLITRK2, SLITRK6, SLURP1, SMAD3, SMAD4, SMARCA2, SMARCAL1, SMC1A, SMC3, SMN1, SMPD1, SMPX, SNCAIP, SNRNP200, SNRPE, SOD1, SOS1, SOST, SOWAHD, SOX18, SOX9, SPAG5, SPAST, SPATA31F1, SPINK1, SPINK5, SPMAP2L, SPR, SPRED1, SPTA1, SRCAP, SRD5A2, SRD5A3, SRRM2, SRY, SSC5D, STAR, STARD9, STAT3, STEAP1B, STK11, STS, STX1B, SUMF1, SUOX, SURF1, SYCE1L, SYNE1, SYNGAP1, SYNM, SYP, TACSTD2, TANC2, TAP1, TAP2, TARDBP, TAS2R31, TAS2R42, TBX22, TCAP, TCF4, TERT, TFAP2B, TGDS, TGFB1, TGFBI, TGFBR1, TGFBR2, TGM1, THBD, THRB, TIMM8A, TIMP3, TK2, TLR6, TMC1, TMEM240, TMEM270, TMIE, TNFRSF10D, TNFRSF1A, TNNI3, TNNT2, TP53, TP63, TPI1, TPM1, TPM2, TPMT, TPO, TPP1, TPPP, TPSD1, TRAPPC2, TREM2, TREX1, TRIM31, TRIM40, TRIM64C, TRMT9B, TRNT1, TRRAP, TSBP1, TSC1, TSC2, TSEN54, TSGA10IP, TSHR, TSPAN10, TSPEAR, TTPA, TTR, TUBA1A, TUBB, TUBB2B, TULP1, TWIST1, TYMP, TYR, UBD, UBIAD1, UBQLN2, UGT1A1, UGT1A5, UMOD, UROD, UROS, USP17L7, USP17L8, USP54, VARS2, VCP, VCX2, VDR, VEGFC, VHL, VWDE, VWF, WAS, WDFY3, WDR19, WDR6, WFS1, WNT1, WNT10A, WT1, XK, XPA, ZC3H12D, ZFP57, ZFPM2, ZIC2, ZIC3, ZMYND10, ZNF468, ZNF469, ZNF510, ZNF518A, ZNF568, ZNF577, ZNF626, ZNF718, ZNF737, ZNF844, ZNF853, ZNF90
